Gene lists read by software from the paper's tables and supplementary files (Rummagene). Names were converted to human gene symbols, whatever the organism studied; row order is not kept.

Genes (315): OXSR1, F5, NUSAP1, STMN1, ZHX3, MAPK8IP2, EGFR, RAE1, ORC2, GALNT13, FUT8, MAP1B, VHL, KCTD15, LTA4H, MICAL2, LPL, NUDCD1, FH, MED26, WDCP, CAPN12, TSFM, RAD51C, IMPA1, LRRN1, SAMD5, DRAP1, SOS2, EEIG1, RBM15, UAP1, DUSP5, FABP5, ENTR1, TIMMDC1, PNPO, ODF2, TLNRD1, RSAD1, RAD23B, RPS6KB1, DORIP1, PRKCQ, PSMG4, MCM3, PPP1R12A, CXCL14, RAB17, CNOT4, EXT1, SACK1H, KIAA1549, WASF1, CHLSN, CHERP, ARHGAP1, SPATC1L, GRIP1, CHUK, UGP2, ARHGEF28, KNTC1, FANCG, ATP5MC2, HPCAL1, MTMR11, PEX1, CCS, SLC25A22, PILRB, RNH1, CDON, KIAA1958, TET3, LAMB1, POLR1F, ETV1, TGFBRAP1, SETD5, OLA1, POT1, FAM120A, NET1, LDHA, SPAG11A, PDHA1, RGS16, SUN1, SEC23IP, WIPI1, MTCL1, RTN3, KIF21A, SYT11, ESYT2, CKS2, ALKBH1, LUM, ATP8A1, SACS, CORO7, SLC25A5, TTL, RBM10, HPRT1, BRPF1, ATP2B1, ENTREP3, CCNI, CHEK1, FZD8, JAG1, ZXDC, CCDC50, FGF12, CSGALNACT2, NKAPL, ATP6V1G1, NR2C1, DPAGT1, CAMSAP2, GIPC1, PPFIA2, INTS1, PDE1A, SETD3, WASF3, STX11, CXCL8, ASAP2, FXR1, BCLAF3, CBR4, RCC2, GTPBP2, RCL1, ZNRF2, IGSF11, MTF2, ASAP1, DOK1, MPDZ, CTDSPL, NCOA6, OXTR, SPATS2L, AMZ1, TMSB4X, SRXN1, EIF2S3, ITPR3, AANAT, ATP6V1B2, FKBP10, ZNF124, MYC, OSBPL8, THOC2, PUS7, CSTB, DDC, TIGD3, ZNF737, CRMP1, RRP15, BMP7, E2F5, ASPN, CYB5R5, STX3, UCP2, ZMYND8, SNX27, DYNC1I2, PLXDC1, INPP4A, FBXO46, SLC39A2, SKP2, SLC26A6, KRT25, FAM222B, ZFP62, ZNF175, EHD1, DNAAF2, ARL6IP1, ERO1A, FRY, JCAD, COX18, CARMIL1, BEX2, CEACAM19, MSL3, SLC8B1, MAP6, NADK2, POFUT4, ZNF212, CHPT1, RANBP10, SORL1, MPHOSPH9, RECK, GSAP, GUCY1A2, CEP55, PTCD3, DICER1, OLR1, POM121, GSDMB, GNA12, INSM1, CNTN3, CSE1L, RBM6, TMEM144, MAFG, ASF1B, R3HDM1, ZEB1, NUP54, MYCL, BRD3, LARS2, ZBTB24, THY1, AGO2, RFC4, ASPRV1, HIGD1A, SOX6, PSD3, SACK1D, DLGAP5, UBE2D2, ACER3, E2F3, RUBCN, TENT5A, PTK2, ZNF783, BAZ1A, SMC4, BHLHE41, ABI1, MAPRE2, ATP5MC1, LYZ, PRSS37, TRIM31, MCM4, MAL2, KNOP1, CASP6, TMEM70, NDUFAF6, SOX4, CHML, NREP, ASNS, WDR20, PAG1, AMACR, NUCB2, ZCCHC12, RIMKLA, CCDC88A, SMARCC1, CKS1B, IFI44L, C1orf174, MROH2B, SETD1A, ITGB1, SBNO2, FGFR1OP2, KIF3A, TMEM184C, ZFC3H1, XPO6, PDE4DIP, CNOT9, PGM2L1, GABPB1, KHDRBS3, NPHP4, NID1, LMLN, SMAP1, CADPS, AURKA, ASXL2, FKBP6, TANC2, DHX34, VAMP4, TSHZ1, MYLIP, RGS5, CCDC186, HMGXB4, SMC3, TSPAN5, DDIT3, MTCH2, ATP6V1F, GNAS, GPR88, GBA2, NUP93, SDS
Column: 2043-9113-2-22-S6.xlsx-mCOPA-Tomlins2007-up-Gene_symbol
Caption: Both the mCOPA and DE feature sets (see Additional file **6**)  Additional file 6TomlinsFeatures. Outlier features identified in the Tomlins dataset  Click here for file

Genes (326): FGFR1OP2, DDIT3, PILRB, CAPN12, PPP1R12A, CADPS, CHPT1, MTCL1, UCP2, SAMD5, NR2C1, JCAD, SPATS2L, SEC23IP, ATP5MC1, EXT1, AANAT, CCDC50, ZXDC, SUN1, GUCY1A2, NUP93, PAG1, PKIB, GSAP, PLXDC1, VAMP4, SETD3, ARL6IP1, RBM10, C1orf174, GRIP1, SLC25A22, BCLAF3, ZCCHC12, GNA12, FZD8, WASF3, SMC3, PTCD3, CCDC88A, RAD51C, STMN1, MTCH2, POFUT4, DICER1, RHEB, VHL, PGM2L1, HIGD1A, PNPO, EGFR, FKBP6, CAMK2A, LARS2, RAB17, ZBTB24, KHDRBS3, POM121, MED26, DLGAP5, PUS7, OXSR1, ATP8A1, TMSB4X, TRIM31, RNH1, ZNF212, CTTNBP2NL, ZHX3, UAP1, MBTPS2, ZNF175, GABPB1, RCL1, ABI1, SEC31A, CCDC186, ZNF737, FBXO46, THOC2, STX11, TMEM70, MAP6, PDE4DIP, SOS2, LMLN, ALKBH1, RRP15, R3HDM1, MYC, MAPK8IP2, CBR4, TSHZ1, CCNI, NCOA6, RSAD1, TANC2, ENTREP3, GLB1, CNTN3, MTMR11, FXR1, RBM6, PSD3, ZNF783, LYZ, DOK1, RPS6KB1, TMEM144, FGF12, CDON, FUT8, CSE1L, MSL3, ODF2, FRY, WDCP, ZEB1, GIPC1, RCC2, CSGALNACT2, NUSAP1, UBE2D2, PDHA1, WASF1, ATM, KIAA1958, MAP1B, COX15, FANCG, DYNC1I2, INSM1, TSFM, MYLIP, CORO7, TDG, NREP, ATP5MC2, H4C15, PRSS37, ZMYND8, GSDMB, HPRT1, NADK2, CASP6, CEACAM19, OXTR, SETD1A, GBA2, CARMIL1, ASXL2, GALNT13, NID1, MAL2, MAFG, MAPRE2, MPDZ, SPATC1L, WDR20, RGS5, ASAP1, CAMSAP2, PCLAF, KNOP1, SPAG11A, LPL, THRA, TIGD3, NUCB2, SETD5, CTDSPL, ATP6V1G1, BEX2, RAD23B, FAM222B, NDUFAF6, HPCAL1, MXI1, TTL, WIPI1, SYT11, LRRN1, POLR1F, RAE1, CNOT4, SACK1D, CYB5R5, RANBP10, INPP4A, SMC4, PDE1A, AGO2, TENT5A, PPFIA2, SNX27, DPAGT1, NUDCD1, ARHGEF28, CCS, ASAP2, KIAA1549, COX18, PEX1, TSPAN5, KRT25, PRKCQ, POT1, DHX34, ASNS, ITPR3, SACS, SDS, E2F5, JAG1, AURKA, NPHP4, ORC2, ENTR1, KCTD15, TMEM184C, NKAPL, CKS1B, MCM4, SH3D19, ANKIB1, ESYT2, SLC39A2, LAMB1, SMARCC1, BMP7, CHEK1, RGS16, ATP2B1, LEF1, FAM120A, ZFP62, SOX4, GTPBP2, SACK1H, LTA4H, BRPF1, CHERP, TLNRD1, EEIG1, CEP55, NUP54, TNFSF13, GNAS, PTK2, CTNNA1, MROH2B, TGFBRAP1, NET1, RECK, DORIP1, RTN3, RIMKLA, UGP2, KIF3A, SBNO2, SORL1, ETV1, AMACR, SKP2, RBM15, MYCL, OSBPL8, SMAP1, EIF2S3, DDC, IMPA1, ZFC3H1, DRAP1, BAZ1A, ASPRV1, CKS2, CNOT9, HMGXB4, LDHA, PPP4R1, PSMG4, ZNF124, SOX6, BRD3, MCM3, BHLHE41, PDPK1, DNAAF2, INTS1, OLR1, TET3, ACER3, F5, MTF2, SLC26A6, OLA1, CHUK, SLC25A5, CRMP1, XPO6, MPHOSPH9, ATP6V1B2, STX3, CSTB, CHLSN, ATP6V1F, CXCL8, TIMMDC1, AMZ1, MICAL2, IGSF11, ASPN, LUM, GARIN5A, ZNRF2, FABP5, ASF1B, RUBCN, FH, FKBP10, SLC8B1, ERO1A, KIF21A, DUSP5, ARHGAP1
Column: 2043-9113-2-22-S6.xlsx-mCOPA-Tomlins2007-up-UniGene_symbol
Caption: Both the mCOPA and DE feature sets (see Additional file **6**)  Additional file 6TomlinsFeatures. Outlier features identified in the Tomlins dataset  Click here for file

Genes (186): SLC15A2, FLNB, PAK1, TP63, SERTAD4, AGAP3, ITGB4, SLC12A4, RETSAT, CLIP4, URB1, KDELR2, CD99, DDX5, AQP3, ATP6V0A1, LGALS3BP, LSAMP, PRDX1, PCYOX1, CDIP1, ELP4, USP10, FAM177A1, CD47, RBM47, ACP5, PAIP2, ZBTB40, MTMR10, NSUN7, SNRNP70, SF3B1, ZNF569, EPB41L4A, B3GLCT, VPS9D1, SORBS3, THAP10, CDK20, MITF, U2AF1, PARP6, UBE2M, SEMA4A, FGA, PGAP3, CACNA1E, UBE2J1, MAP1LC3B, MAPRE1, NTRK2, SHC1, ARIH1, FAF2, CDK6, GABARAP, TRAFD1, NUDT10, PALS1, HADHA, LGALSL, CDKL3, PDLIM5, PRPF8, SYT4, EDEM1, FZR1, SLC35E1, COL11A2, USP32, MINK1, PITPNA, SGPL1, ACSS3, PAFAH1B1, PDE12, ZNF827, SLC25A37, PIGN, WDR41, CCDC149, RNF128, SNUPN, DPYD, HSD3B1, TM9SF3, CHD3, ZNF532, SLC40A1, AMOT, GLG1, TEX264, JMJD4, PLCB4, PAPSS1, TRIM38, ZNF395, SPTAN1, CARF, RIPK1, RAB27A, CD1D, TM2D2, SLMAP, SETD7, SIRT3, NUP133, GBE1, EXOC6, EMP2, GRIPAP1, RNF213, USP40, SERPINB9, ENG, PDCD4, SFXN3, TMEM254, TMEM50A, BDH2, HEXB, RSU1, SLC16A2, ERGIC3, SMAD4, MYCBP, ERLIN2, MKLN1, LIPC, MSL1, ACSF2, B2M, CDC14B, AP1G1, PPP1R12B, METTL9, DNAJC4, LIMK2, TBCEL, PTGER3, ATG13, MCTP2, TNFSF10, TCF25, MBNL2, METAP1, RAB4B, ERP29, NXF1, SUMF2, OSGIN1, KIAA1217, TGOLN2, ERBB2, IL33R, RC3H2, HK1, TMEM268, CPNE4, H2AZ2, GPX3, DAZAP2, LAT, MVK, SON, CTSZ, OS9, MEIS2, PRKCZ, NFYB, RBBP8, ME1, GALT, THSD4, UBN2, ZNF662, APOBEC3G, SLC35A1, ATG4A, XBP1, BIRC2, IQCF2, PAM16, IREB2, SLC16A5
Column: 2043-9113-2-22-S6.xlsx-mCOPA-Tomlins2007-down-Gene_symbol
Caption: Both the mCOPA and DE feature sets (see Additional file **6**)  Additional file 6TomlinsFeatures. Outlier features identified in the Tomlins dataset  Click here for file

Genes (189): AP1G1, NFYB, CDC14B, VPS9D1, PCYOX1, LIPC, TMEM231, USP10, SLC15A2, ERGIC3, CACNA1E, RBM47, ERBB2, APOBEC3G, SLC35A1, PPP1R12B, PDE12, LGALS3BP, PDCD4, SLC25A37, BIRC2, RBBP8, SLC16A5, PAFAH1B2, PTGER3, USP40, GALT, TMEM268, TMEM254, HSD3B1, COL11A2, ERP29, CDK20, METTL9, PLCB4, TRAFD1, DNAJC4, TRIM6, SPTAN1, FAF2, RAB27A, HADHA, TEX264, MAP1LC3B, SIRT3, CD99, RNF213, AQP3, ZBTB40, EMP2, MBNL2, ELP4, CD47, PAM16, FZR1, MITF, THAP10, ARIH1, TP63, PAPSS1, DDX5, BDH2, TMEM50A, PRKCZ, PDLIM5, SFXN3, AMOT, SLC40A1, UBE2J1, WDR41, PRPF8, KIAA1217, TM2D2, SYT4, SNUPN, SLC35E1, HK1, ACSS3, OSGIN1, PHKG1, THSD4, EDEM1, PALS1, ERBIN, METAP1, CHD3, GLG1, U2AF1, SEMA4A, PGAP3, RETSAT, TGOLN2, SLC12A4, NUDT10, TNFSF10, LSAMP, SMAD4, PRDX1, TM9SF3, NSUN7, AGAP3, IREB2, SETD7, FAM177A1, GBE1, SON, SERPINB9, FGA, PAK1, FLNB, TRIM38, DAZAP2, B3GLCT, PAIP2, ATG13, ATP6V0A1, JMJD4, NTRK2, CDIP1, CLIP4, GRIPAP1, ATG4A, CDK6, SHC1, MAPRE1, SORBS3, DPYD, PIK3R1, SLMAP, ZNF532, H2AZ2, RC3H2, ACSF2, LIMK2, UBN2, SF3B1, ME1, CCDC149, EXOC6, USP32, OS9, IL33R, MYCBP, SERTAD4, RAB4B, SLC16A2, KDELR2, HEXB, SNRNP70, ZNF662, RIPK1, MEIS2, RNF128, TCF25, PIGN, PARP6, RSU1, IQCF2, PITPNA, B2M, CTSZ, HEXIM1, ERLIN2, CARF, SGPL1, XBP1, LAT, CMIP, GABARAP, MKLN1, LGALSL, ATXN7, CPNE4, ACP5, ITGB4, MVK, UBE2M, NXF1, ANG, NUP133, MCTP2, ZNF569, URB1, TBCEL, ENG, ZNF395, PAFAH1B1, MINK1, MTMR10
Column: 2043-9113-2-22-S6.xlsx-mCOPA-Tomlins2007-down-UniGene_symbol
Caption: Both the mCOPA and DE feature sets (see Additional file **6**)  Additional file 6TomlinsFeatures. Outlier features identified in the Tomlins dataset  Click here for file

Genes (156): ZEB1, THY1, UVSSA, PAICS, FRY, SETD5, CARMIL1, EPHB4, RYR2, UBE2E3, CHLSN, ANKRD28, OTULINL, STX3, CHD4, ABL1, LCLAT1, EIF2S3, RAD23B, ZNF124, CKS2, ZNRF2, PDE4DIP, UBE2R2, E2F5, CTNNAL1, R3HDM1, CDK13, RAB11A, SMC4, LBR, POM121, HNRNPAB, GCLM, FZD8, AMACR, SESN3, GNAS, SLC25A6, KCTD20, UACA, CSTB, OLR1, SLC35D2, NUP210, FH, MANEAL, KIAA1549, MPV17, EIF4EBP2, UCK2, NOC2L, ATRN, RNF144A, TERF1, UAP1, STMN1, ZNF664, GSAP, SLC2A3, LONRF2, DNAAF2, DDX24, DOK1, RANBP2, EGFR, BHLHE41, F5, VRK1, ZNF598, ASPN, PDHX, PHYKPL, PSMC2, XPO6, SACK1H, RPS16, E2F3, ATP6V1C1, ZNF236, ZNF606, MYO6, TANC2, CNOT9, CCS, CADPS, HIGD1A, MPDZ, DICER1, RANBP10, TSPAN13, GALNT1, GBA2, CAPN8, TGM2, RCC2, SPAG11A, KRT25, SLC25A5, ARHGEF26, OCRL, SAC3D1, SLBP, ASXL2, CELF1, MYLIP, BRD3, FNIP2, MEN1, LOXL2, ODF2, CCDC50, TGFBRAP1, PUM3, SOX4, RALGAPA2, BCLAF3, RPL36AL, ZNF146, RAB17, EMB, TMSB4X, UQCRB, RAMAC, MAL2, MCM4, ZHX3, FABP5, ARPC3, ASAP2, COX6C, ZNF792, ZMYND8, ATPAF1, TLE1, CBR4, ATP2B1, NDUFAF6, EXT1, SKIC3, CCDC88A, KIF3A, ARID1A, RBM41, POLR1F, RACK1, ARL6IP1, MYC, WASF3, POFUT4, CBX3, AGO2, GOLGA3, PCNT, KIAA1958, KDM6A
Column: 2043-9113-2-22-S6.xlsx-DE-Tomlins2007-up-Gene_symbol
Caption: Both the mCOPA and DE feature sets (see Additional file **6**)  Additional file 6TomlinsFeatures. Outlier features identified in the Tomlins dataset  Click here for file

Genes (160): CNOT9, KRT25, ASPN, MYC, PDE4DIP, EIF2S3, KIAA1958, RALGAPA2, ABL1, UVSSA, ZNF146, PUM3, FZD8, EPHB4, FRY, CBX3, ARID1A, TGFBRAP1, VRK1, LONRF2, ZNF792, SMC4, ODF2, LRATD2, BHLHE41, RNF144A, RAD23B, RPL36AL, COX6C, RAMAC, CBR4, SLBP, MPV17, BRD3, EXT1, PSMC2, KIAA1549, GNAS, GCLM, CCDC88A, NUP210, UQCRB, MANEAL, ASAP2, ZNRF2, SLC2A3, BCLAF3, RANBP10, SEC31A, TDG, ARPC3, CCS, GALNT1, LBR, PDHX, ANKRD28, SAC3D1, POFUT4, FABP5, NDUFAF6, UCK2, MYO6, UAP1, WASF3, PHYKPL, ASXL2, NOC2L, CCDC50, RBM41, GSAP, CTNNAL1, EGFR, DOK1, TERF1, RB1CC1, TLE1, ARL6IP1, UBE2E3, CHLSN, ATP6V1C1, SLC25A6, AMACR, SETD5, ZNF598, STX3, DNAAF2, ZNF236, SLC25A5, LCLAT1, MCM4, ZNF664, OTULINL, MPDZ, ZHX3, ZNF124, FNIP2, POLR1F, TGM2, CDK13, UACA, SLC35D2, PCNT, F5, KCTD20, ATRN, RACK1, TMSB4X, RYR2, FH, STMN1, TSPAN13, ARHGEF26, RAB17, KIF3A, XPO6, RCC2, E2F5, CKS2, CTNNA1, EIF4EBP2, GBA2, SPAG11A, FAM184B, TANC2, RAB11A, KDM6A, CAPN8, DICER1, RBMX, MEN1, MYLIP, DDX24, HIGD1A, ATXN7, SKIC3, AGO2, CSTB, POM121, ATP2B1, SOX4, GOLGA3, OLR1, LOXL2, ATPAF1, RANBP2, CELF1, HNRNPAB, EMB, R3HDM1, ZMYND8, TAF1D, SACK1H, PAICS, CARMIL1, ZNF606, OCRL, RPS16, MAL2, CHD4, CADPS
Column: 2043-9113-2-22-S6.xlsx-DE-Tomlins2007-up-UniGene_symbol
Caption: Both the mCOPA and DE feature sets (see Additional file **6**)  Additional file 6TomlinsFeatures. Outlier features identified in the Tomlins dataset  Click here for file

Genes (247): MME, CD99, NR4A1, CCDC50, PLEKHA6, FLNB, ST6GALNAC2, CTSB, FURIN, UBA7, GPC1, ADH5, PALMD, LPAR6, MR1, CCNDBP1, SNUPN, DNAJC3, PRIM2, FAAH2, GLUD1, ACSS3, PLG, MVK, SNAI2, ACP5, CHD3, DPP4, TP63, RAB27B, PHF5A, KRT14, SYT1, SLC35A1, ELF4, HOXA13, ZNF569, GPX3, FCGRT, TM9SF3, AFF3, RHOBTB3, TRAPPC13, MYOF, LGALSL, MT1X, GSTP1, GNAT1, FYRD1, SAV1, B3GLCT, OTULIN, PCYOX1, SLC16A5, ZRANB1, ANXA1, THSD4, DST, IREB2, HADHA, JMJD4, POLR3E, MTMR10, MBTPS1, WFDC2, SLC12A2, PARP6, PDCD4, FOXK2, PLCB4, RCAN3, GSTM2, AQP9, ARG2, SLC22A3, ERP29, CCDC169, SLC18A2, ATXN7L1, SUMF2, COL7A1, SULT2B1, SV2B, EMP2, TBKBP1, RUBCN, ANKH, LGALS3BP, TLE5, TSHR, APTX, ANTXR2, LAMA3, PEX13, COL9A1, CARF, H1-0, NAAA, CFAP107, PGAP4, SOAT1, ADPRM, STAT3, MMP13, HMGCS1, SLC49A3, ZNF827, NBL1, LSM6, ARL8B, NRP2, DYNC1I1, ENG, UBE2J1, CSF2RB, MAF, SYNJ1, EBP, GABRE, TMCO1, B2M, GRK3, PIGN, CYP4B1, EFS, SNAP23, MEIS2, PCYT2, KREMEN1, SLC40A1, IL1R1, DDX5, TRIM29, GADD45B, SRD5A1, COG7, ID4, IMMP2L, GMPR, COPS7A, CDC14B, ALOX5, ACIN1, CCK, MRPL43, ADIRF, SON, EFEMP2, MRPL39, PDLIM5, GAS1, LOC389831, SYTL4, MAFG, AHSG, SGCE, KLF8, OS9, DPYD, TOM1L2, PDE12, GPD1L, SLC25A37, SLC2A5, PDE11A, GSTM4, BTN3A1, MBNL2, LSS, CMTM3, OSGIN1, LSAMP, SGK1, PDK2, CYP27A1, RNF141, RBM47, CYP4Z1, IFITM3, AMOT, GSS, XBP1, STAT1, MPZL2, ZDHHC18, AGTRAP, RHOC, REEP5, ITGA2, SLC39A10, TM2D2, HYI, NFIB, TMEM254, STXBP6, AFDN, LIMK2, SLC14A1, RNF128, NCOA4, LAMB2, DPYS, CPLX3, RPAIN, GLG1, TGFB3, ITM2C, SMAD4, OSTF1, ERI1, WDR41, KRT5, CCDC149, PTN, ERLIN2, VPS39, LPCAT3, TMEM121B, FZD1, SEMA4A, TPMT, RND3, ARL4D, GSR, LTBP2, SMC5, RBBP8, FGD4, ZNF395, AP1G1, RSPH14, CD46, CR1L, ZNF532, LIFR, GATA3, SORD, CDKL3, COL17A1, TLE2, CD38, NIPAL3, AKAP7, MAPRE1, RAB11B, PAK1IP1, GPR108
Column: 2043-9113-2-22-S6.xlsx-DE-Tomlins2007-down-Gene_symbol
Caption: Both the mCOPA and DE feature sets (see Additional file **6**)  Additional file 6TomlinsFeatures. Outlier features identified in the Tomlins dataset  Click here for file

Genes (253): BTN3A1, TMT1A, NRP2, DPP4, PCYOX1, GSTP1, AFDN, CYP27A1, UBE2J1, COPS7A, LGALSL, ERI1, GLUD1, COL17A1, TP63, RHOBTB3, ERBIN, ACSS3, VGLL3, CCDC50, DYNC1I1, SYT1, CCNDBP1, GPR108, CD99, SLC2A5, SMAD4, MT1X, PRIM2, TRAPPC13, PHF5A, RND3, FGD4, CTSB, DOCK7, APTX, GADD45B, TLE2, PDLIM5, XBP1, SORD, TLE5, SNAI2, ERLIN2, HADHA, CYP3A5, NFIB, MMP13, SLC49A3, RPAIN, ARL4D, LIFR, STAT3, SH3BGRL2, ZDHHC18, CD38, SGK1, FYRD1, RAB27B, SULT2B1, KRT5, ACIN1, WDR41, TDP2, AKAP7, B2M, PDK2, TMCO1, GPD1L, DST, TMEM254, GABRE, CPLX3, LIMK2, MBTPS1, DNAJC3, NBL1, COG7, ITGA2, EBP, GLG1, GMPR, MYOF, CYP4Z1, ZNF532, FZD1, CDC14B, SLC16A5, ANKH, ST6GALNAC2, PGAP4, MR1, TM2D2, SNRPN, H1-0, SLC25A37, RAB11B, TRIM29, POLR3E, PIK3R1, JMJD4, GSTM2, ENG, ERP29, ELF4, PALMD, EFEMP2, ID4, MBNL2, HYI, MRPL43, CCK, PLG, RAB3GAP2, PDE11A, MAFG, PHKG1, SLC35A1, SNAP23, FOXK2, MAPRE1, RBBP8, AZGP1, CFAP107, DPYS, ARL8B, OTULIN, LSAMP, RUBCN, PLEKHA6, SLC22A3, CMTM3, B3GLCT, LSS, MME, EFS, RSPH14, PTN, OSTF1, ARG2, PIGN, SV2B, ANG, GAS1, KRT14, NCOA4, NIPAL3, SLC12A2, SOAT1, SLC14A1, IREB2, IFITM3, AP1G1, SYTL4, AQP9, SGCE, SNUPN, LGALS3BP, KREMEN1, ALOX5, TM9SF3, OS9, MVK, CSF2RB, MEIS2, DPYD, ITM2C, STXBP6, GRK3, PDCD4, ADPRM, KLF8, AFF3, ADIRF, DDX5, RNF128, SON, UBA7, ACP5, GNAT1, PLCB4, CYP4B1, LSM6, HOXA13, TGFB3, ATXN7L1, COL7A1, TBKBP1, GSTM4, ZNF701, GPC1, ZNF827, MRPL39, GSS, COL9A1, THSD4, OSGIN1, HMGCS1, JMJD7, AGTRAP, ADH5, SLC39A10, AHSG, TBX3, IL1R1, LPAR6, FURIN, IMMP2L, MTMR10, ZNF569, SEMA4A, EMP2, CARF, RBM47, VPS39, ANXA1, NR4A1, LPCAT3, PDE12, FLNB, PAK1IP1, TOM1L2, CD46, PARP6, MPZL2, SLC40A1, CCDC149, REEP5, STAT1, LOC389831, GSR, PEX13, ZRANB1, RNF141, ANTXR2, MAF, SYNJ1, SAV1, TPMT, ABHD2, PCYT2, LAMB2, CYP3A4, SUMF2, TMEM121B, CHD3, SRD5A1, GATA3, FCGRT, SMC5, ZNF395, AMOT, WFDC2
Column: 2043-9113-2-22-S6.xlsx-DE-Tomlins2007-down-UniGene_symbol
Caption: Both the mCOPA and DE feature sets (see Additional file **6**)  Additional file 6TomlinsFeatures. Outlier features identified in the Tomlins dataset  Click here for file

Paper: PMC3553066
